Paper: PMC6449945
Source: Rummagene, which extracts columns of genes from supplementary tables. Genes are given as human symbols even where the study used another organism, and not in the table's order.

Column: 12885_2019_5494_MOESM11_ESM.xlsx-Additional_file_11-Additional_file_11_PDAVs_found_in_the_CAPG_of_the_120_control_samples_and_their_occurrence_in_the_general_population
Caption: of 54 BC patients (~ 44%) passed the validation step (Table 2), of which **11**  PDAVs found in the CAPG of the 120 control samples and their occurrence in the general population. (XLSX 12 kb)
Genes (40): ABCC11, AFP, ALK, ALKBH2, ATM, BBS1, BBS10, BBS9, BIVM-ERCC5, BRCA2, BUB1B, CD96, CYP1A1, DCLRE1A, DHCR7, DNAH5, FAH, FANCG, FANCI, FLG, GBE1, GJB2, MC1R, MSH3, NEIL1, NME8, PDE11A, PIK3CA, PNKP, POLH, POLL, POLQ, RAD17, RAD51D, RAD54B, RNASEL, SBDS, SFTPA2, TYRP1, UNC13D

Column: 12885_2019_5494_MOESM10_ESM.docx-0-Gene
Caption: patients were also found mutated in the control samples, suggesting that these genes (ABCC1, BBS**10**)  List with PDAVs detected in 54 BC patients located in genes linked to (hereditary) cancer and/or hereditary diseases. Each variant/gene is briefly commented. (DOCX 63 kb)
Genes (23): BARD1, CCNH, CD96, CHEK2, CYP1A1, DCLRE1A, DCLRE1C, DHCR7, DNAH11, ESCO2, EXO1, FANCA, FLT4, HPS6, MUS81, MYH8, NME8, PALB2, RAD51C, RECQL4, RINT1, TDP1, TTC8

Column: 12885_2019_5494_MOESM9_ESM.xlsx-Additional_file_9-Additional_file_9_Splice-site_variants_with_their_corresponding_HSF_and_MaxEnt_Scores_from_Human_Splicing_Finder_3_0
Caption: one harbored a PDAV in three genes. Furthermore, all five splice-site SNVs (Additional file **9**)  Splice-site variants with their corresponding HSF and MaxEnt Scores from Human Splicing Finder 3.0. (XLSX 10 kb)
Genes (5): ABCC11, DHCR7, EXO1, FANCA, NME8

Column: 12885_2019_5494_MOESM3_ESM.xlsx-Additional_file_3_CAGP-Unnamed_2
Caption: with (hereditary) cancer [hereafter called cancer-associated gene panel (CAGP) (Table 1 and Additional file **3**]  A panel of cancer-associated genes with their corresponding genomic coordinates and the lists of genes from which they are extracted. (XLSX 47 kb)
Genes (481): ABCB11, ABCC11, ABRAXAS1, ACVRL1, ADA, ADH1C, AFP, AICDA, AIP, AIRE, AKR1A1, AKT1, ALK, ALKBH2, ALKBH3, AMH, ANTXR1, ANTXR2, AP3B1, APC, APEX1, APEX2, APLF, APTX, AR, ARL6, ASCC1, ATM, ATP2C1, ATP7B, ATP8B1, ATR, ATRIP, AXIN1, AXIN2, BAP1, BARD1, BBS1, BBS10, BBS12, BBS2, BBS4, BBS5, BBS7, BBS9, BLM, BLOC1S3, BMPR1A, BRAF, BRCA1, BRCA2, BRIP1, BTK, BUB1B, CBL, CCM2, CCNH, CD40, CD40LG, CD96, CDC73, CDH1, CDK4, CDK7, CDKN1A, CDKN1B, CDKN1C, CDKN2A, CDKN2B, CDKN2C, CDKN2D, CEBPA, CENPS, CEP57, CETN2, CFTR, CHAF1A, CHEK1, CHEK2, CLK2, COL17A1, COL4A5, COL4A6, COL7A1, CREBBP, CSH1, CTNNA1, CTNNB1, CXCR4, CYLD, CYP11B1, CYP11B2, CYP1A1, CYP21A2, CYP2E1, CYP7A1, DAPK1, DCLRE1A, DCLRE1B, DCLRE1C, DDB1, DDB2, DHCR7, DICER1, DIS3L2, DKC1, DMC1, DNAAF1, DNAAF2, DNAH11, DNAH5, DNAI1, DNAI2, DOCK8, DTNBP1, DUT, EGFR, EHBP1, ELAC2, ELANE, EME1, EME2, ENDOV, ENG, EP300, EPAS1, EPCAM, EPHB2, ERCC1, ERCC2, ERCC3, ERCC4, ERCC5, ERCC6, ERCC8, ESCO2, EXO1, EXT1, EXT2, EZH2, F12, FAAP20, FAAP24, FAH, FAN1, FANCA, FANCB, FANCC, FANCD2, FANCE, FANCF, FANCG, FANCI, FANCL, FANCM, FAS, FEN1, FGFR2, FGFR3, FH, FHIT, FLCN, FLG, FLT4, FMR1, FOXC2, FOXI1, FSHR, G6PC1, GALNT12, GALT, GATA2, GBA1, GBE1, GEN1, GJB2, GLI3, GLMN, GNAS, GPC3, GRB10, GREM1, GSTM1, GTF2H1, GTF2H2, GTF2H3, GTF2H4, GTF2H5, H2AX, HAX1, HBB, HELQ, HES1, HFE, HLA-A, HLA-B, HLA-DQB1, HLA-DRA, HLA-DRB1, HLTF, HMBS, HMGA2, HNF1A, HOXB13, HPS1, HPS3, HPS4, HPS5, HPS6, HRAS, HUS1, IDH1, IDH2, IL1RN, IL2RG, ITK, JAG1, JAK2, KDR, KIF1B, KIT, KITLG, KLHDC8B, KRAS, KRIT1, KRT17, LHCGR, LIG1, LIG3, LIG4, LMNA, LMX1B, LYST, LZTR1, MAD2L2, MAP2K1, MAP2K2, MAX, MBD4, MC1R, MDC1, MEN1, MET, MGMT, MITF, MKKS, MLH1, MLH3, MMS19, MNAT1, MNX1, MPG, MPLKIP, MRE11, MSH2, MSH3, MSH4, MSH5, MSH6, MSR1, MTAP, MUS81, MUTYH, MYH8, MYH9, NABP2, NAT2, NBN, NDN, NDUFA13, NEIL1, NEIL2, NEIL3, NF1, NF2, NHEJ1, NME8, NOTCH2, NRAS, NSD1, NTHL1, NTRK1, NUDT1, OCA2, OGG1, PALB2, PALLD, PARP1, PARP2, PARP3, PAX5, PAX6, PCNA, PDCD10, PDE11A, PDGFRA, PDK1, PDK2, PDPK1, PER1, PHOX2B, PIK3CA, PMS1, PMS2, PNKP, POLB, POLD1, POLE, POLG, POLH, POLI, POLK, POLL, POLM, POLN, POLQ, POT1, POU6F2, PPM1D, PPOX, PRF1, PRKAR1A, PRKDC, PRPF19, PRSS1, PTCH1, PTCH2, PTEN, PTH1R, PTPN11, PTPRJ, RAD1, RAD17, RAD18, RAD23A, RAD23B, RAD50, RAD51, RAD51B, RAD51C, RAD51D, RAD52, RAD54B, RAD54L, RAD9A, RAF1, RAG1, RAG2, RB1, RBBP8, RECQL, RECQL4, RECQL5, RET, REV1, REV3L, RGS17, RHBDF2, RIF1, RINT1, RMI1, RMI2, RNASEL, RNF139, RNF168, RNF4, RNF8, RPA1, RPA2, RPA3, RPA4, RPS19, RPS20, RRM2B, RSPH4A, RSPH9, RSPO1, RTEL1, RUNX1, SART3, SBDS, SDHA, SDHAF2, SDHB, SDHC, SDHD, SEM1, SERPINA1, SERPING1, SETBP1, SETMAR, SFTPA2, SH2D1A, SH3BP2, SHOX, SHPRH, SIL1, SLC25A13, SLC26A4, SLC37A4, SLX1A, SLX1B, SLX4, SMAD4, SMARCA4, SMARCAL1, SMARCB1, SMARCE1, SMC1A, SMC3, SMUG1, SNRPN, SOS1, SPINK1, SPO11, SPRED1, SPRTN, SPRY4, SQSTM1, SRY, STAT3, STK11, STS, STX11, SUFU, TBXT, TDG, TDP1, TDP2, TELO2, TERT, TGFBR1, TGFBR2, TINF2, TMC6, TMC8, TMEM127, TNF, TNFRSF11A, TNFRSF13B, TOP3A, TOP3B, TOPBP1, TP53, TP53BP1, TP63, TREX1, TREX2, TRIM32, TRIM37, TRPS1, TSC1, TSC2, TTC8, TWIST1, TYR, TYRP1, UBE2A, UBE2B, UBE2N, UBE2V2, UNC13D, UNG, UROD, USP1, UVSSA, VHL, WAS, WDR48, WRN, WT1, XAB2, XIAP, XPA, XPC, XRCC1, XRCC2, XRCC3, XRCC4, XRCC5, XRCC6
